Paper: PMC9283017
Gene lists read by software from the paper's tables and supplementary files (Rummagene). Names were converted to human gene symbols, whatever the organism studied; row order is not kept.

Column: CIN2022-5133543.nxml--Layers
Caption: and LeakyRelu activation functions. The detailed parameter settings of the network are shown in **Table 4**  WGAN-GP network detailed parameter tableG1G2G3G4G5D1D2D3D4D5
Genes (7): BAG6, C6orf47, DIO2, DIO3, GPANK1, MAB21L3, PRB3
